Paper: PMC13747186
Gene lists read by software from the paper's tables and supplementary files (Rummagene). Names were converted to human gene symbols, whatever the organism studied; row order is not kept.

Column: v1.xml-Table_I-Member
Genes (14): TRIM10 TRIM13 TRIM14 TRIM16 TRIM21 TRIM25 TRIM26 TRIM28 TRIM29 TRIM32 TRIM35 TRIM7 TRIM72 TRIM8

Column: v1.xml-Table_I-Targets
Genes (20): AKT1 ALDH2 ATF2 CAV1 DAB2 EIF2AK3 GSDMD H2BC21 MAP3K5 MAPK6 MAT2A MAVS NLRP1 NLRP3 PKM PTEN TLR4 TP53 TRAF3 XRCC1
